Gene lists read by software from the paper's tables and supplementary files (Rummagene). Names were converted to human gene symbols, whatever the organism studied; row order is not kept.

Genes (5): ADCY3 ADCY1 OSTC ADCY2 DGAT2L6
Column: JBO-024-071611.nxml--Filter_name

Paper: PMC6996016
